Paper: PMC9021889
Source: Rummagene, which extracts columns of genes from supplementary tables. Genes are given as human symbols even where the study used another organism, and not in the table's order.

Column: fphys-13-840890.nxml--Gene
Caption: (Figures 4E,F). Top 10 immune-associated hub genes selected by MCC approach were displayed by **Table 1**  The top 10 immune-associated hub genes ranked by MCC methodCCL2JUNFOSCTGFALBIL1ASOCS3GDF15CCL3LIF
Genes (10): ALB, CCL2, CCL3, CCN2, FOS, GDF15, IL1A, JUN, LIF, SOCS3

Column: Data_Sheet_1.XLSX-IgAN_DEGs-GSE35487_DEGs
Caption: involving in DEGs, immune-relevant genes, and immune-associated hub genes can be inquired in the **Supplementary Material**  Click here for additional data file
Genes (46): ADM, ALB, ATF3, CCL2, CCN1, CCN2, CDKN1A, CLIC5, CLU, CYP27B1, DUSP1, DUSP5, DUSP6, EGR1, FOS, FOSB, G0S2, GADD45B, GDF15, GEM, IER3, JUN, JUNB, KLF10, KLF6, KLK1, MAFF, MT1H, NDNF, NEDD9, NPHS2, PCOLCE2, PDK4, PODXL, RGS2, RHOB, RRAD, SERPINE1, SGK1, SIK1, SOCS2, TNFRSF12A, TRIB1, ZBTB16, ZFP36, ZNF165

Column: Data_Sheet_1.XLSX-IgAN_DEGs-GSE115857_DEGs
Caption: involving in DEGs, immune-relevant genes, and immune-associated hub genes can be inquired in the **Supplementary Material**  Click here for additional data file
Genes (96): ARC, ARID5A, ATF3, BAIAP2, BHLHE40, BTG2, CCL2, CCL3, CD83, CDKL5, CGRRF1, CYP4A11, DAG1, DND1, DUS4L, DYRK4, EGFL8, EGR2, EGR3, EIF4G3, ELL, EPN1, FBN2, FOS, FOSB, FOSL1, FOSL2, FOXE1, GAD2, GDF11, GRAP2, GSK3B, GYS1, HBD, IGFALS, IHH, IL1A, IL5RA, IQSEC2, JUN, KDM5B, KLF1, KLF10, KLF5, KLHL24, LIF, LMX1B, MAFB, MAFF, MAP3K13, MAPRE3, MED12, MMP17, MTMR9, NDNF, NFIC, NPBWR2, NR3C2, NR4A1, NR4A2, NR4A3, OVGP1, PDE4A, PHTF2, PIM2, POU5F1, PPIA, PPP1R15A, PPT1, RAB20, RAB4A, REL, RGS16, SBF1, SERPINE1, SERTAD3, SGK1, SIK1, SLC25A20, SLC25A42, SLC2A3, SLC4A1, SLC4A2, SLC8A1, SOCS3, TENM1, TNFRSF10D, TRIB1, TSC22D4, USP2, VIPR1, ZC3H12A, ZFP36, ZNF230, ZNF236, ZNF668

Column: Data_Sheet_1.XLSX-IgAN_DEGs-GSE35487-GSE115857_combined_DEGs
Caption: involving in DEGs, immune-relevant genes, and immune-associated hub genes can be inquired in the **Supplementary Material**  Click here for additional data file
Genes (129): ADM, ALB, ARC, ARID5A, ATF3, BAIAP2, BHLHE40, BTG2, CCL2, CCL3, CCN1, CCN2, CD83, CDKL5, CDKN1A, CGRRF1, CLIC5, CLU, CYP27B1, CYP4A11, DAG1, DND1, DUS4L, DUSP1, DUSP5, DUSP6, DYRK4, EGFL8, EGR1, EGR2, EGR3, EIF4G3, ELL, EPN1, FBN2, FOS, FOSB, FOSL1, FOSL2, FOXE1, G0S2, GAD2, GADD45B, GDF11, GDF15, GEM, GRAP2, GSK3B, GYS1, HBD, IER3, IGFALS, IHH, IL1A, IL5RA, IQSEC2, JUN, JUNB, KDM5B, KLF1, KLF10, KLF5, KLF6, KLHL24, KLK1, LIF, LMX1B, MAFB, MAFF, MAP3K13, MAPRE3, MED12, MMP17, MT1H, MTMR9, NDNF, NEDD9, NFIC, NPBWR2, NPHS2, NR3C2, NR4A1, NR4A2, NR4A3, OVGP1, PCOLCE2, PDE4A, PDK4, PHTF2, PIM2, PODXL, POU5F1, PPIA, PPP1R15A, PPT1, RAB20, RAB4A, REL, RGS16, RGS2, RHOB, RRAD, SBF1, SERPINE1, SERTAD3, SGK1, SIK1, SLC25A20, SLC25A42, SLC2A3, SLC4A1, SLC4A2, SLC8A1, SOCS2, SOCS3, TENM1, TNFRSF10D, TNFRSF12A, TRIB1, TSC22D4, USP2, VIPR1, ZBTB16, ZC3H12A, ZFP36, ZNF165, ZNF230, ZNF236, ZNF668

Column: Data_Sheet_1.XLSX-Immune-relevant_genes-Immune-relevant_genes
Caption: involving in DEGs, immune-relevant genes, and immune-associated hub genes can be inquired in the **Supplementary Material**  Click here for additional data file
Genes (1375): A2M, ABCC4, ACKR1, ACKR2, ACKR3, ACKR4, ACO1, ACTA1, ACTG1, ACVR1B, ACVR1C, ACVR2A, ACVR2B, ACVRL1, ADA2, ADAR, ADCYAP1R1, ADIPOQ, ADIPOR1, ADIPOR2, ADM, ADM2, ADRB1, ADRB2, ADRM1, AEN, AGER, AGRP, AGT, AGTR1, AGTR2, AHNAK, AIMP1, AKT1, AKT2, AKT3, ALB, AMBN, AMELX, AMH, AMHR2, ANGPT1, ANGPT4, ANGPTL1, ANGPTL2, ANGPTL3, ANGPTL4, ANGPTL5, ANGPTL6, ANGPTL7, ANOS1, ANXA6, AP3B1, APLN, APLNR, APOBEC3A, APOBEC3C, APOBEC3F, APOBEC3G, APOBEC3H, APOD, APOH, APOM, AQP9, AR, ARAF, AREG, ARG2, ARRB1, ARTN, AVP, AVPR1A, AVPR1B, AVPR2, AZGP1, AZU1, B2M, BACH2, BCL10, BCL3, BDNF, BECN1, BID, BIRC5, BLNK, BMP1, BMP10, BMP15, BMP2, BMP3, BMP4, BMP5, BMP6, BMP7, BMP8A, BMP8B, BMPR1A, BMPR1B, BMPR2, BPHL, BPI, BPIFA1, BPIFA2, BPIFA3, BPIFB1, BPIFB2, BPIFB3, BPIFB4, BPIFB6, BPIFC, BRAF, BRD8, BST2, BTC, BTK, C3, C3AR1, C5, C5AR1, C5AR2, C8G, CACYBP, CALCA, CALCB, CALCR, CALCRL, CALR, CAMP, CANX, CARD11, CASP3, CAT, CBL, CBLB, CBLC, CCK, CCL1, CCL11, CCL13, CCL14, CCL15, CCL16, CCL17, CCL18, CCL19, CCL2, CCL20, CCL21, CCL22, CCL23, CCL24, CCL25, CCL26, CCL27, CCL28, CCL3, CCL3L1, CCL3L3, CCL4, CCL4L1, CCL4L2, CCL5, CCL7, CCL8, CCN1, CCN2, CCN3, CCR1, CCR10, CCR3, CCR4, CCR5, CCR6, CCR7, CCR8, CCR9, CCRL2, CD14, CD19, CD1A, CD1B, CD1C, CD1D, CD1E, CD209, CD22, CD244, CD247, CD28, CD320, CD3D, CD3E, CD3G, CD4, CD40, CD40LG, CD48, CD70, CD72, CD74, CD79A, CD79B, CD81, CD86, CD8A, CD8B, CDC42, CDH1, CDK4, CDNF, CELA1, CER1, CETP, CGA, CGB1, CGB2, CGB3, CGB5, CGB7, CGB8, CHGA, CHGB, CHIT1, CHP1, CHP2, CHUK, CIITA, CKLF, CLCF1, CLDN4, CLEC11A, CLEC4M, CMA1, CMKLR1, CMTM1, CMTM2, CMTM3, CMTM4, CMTM5, CMTM6, CMTM7, CMTM8, CNTF, CNTFR, COLEC10, COLEC12, CORT, CR2, CRABP1, CRABP2, CREB1, CRH, CRHR1, CRHR2, CRIM1, CRIPTO, CRIPTO3, CRLF1, CRLF2, CRLF3, CRP, CSF1, CSF1R, CSF2, CSF2RA, CSF2RB, CSF3, CSF3R, CSH1, CSH2, CSHL1, CSK, CSPG5, CSRP1, CST4, CTF1, CTLA4, CTSB, CTSE, CTSG, CTSL, CTSS, CX3CL1, CX3CR1, CXCL1, CXCL10, CXCL11, CXCL12, CXCL13, CXCL14, CXCL16, CXCL17, CXCL2, CXCL3, CXCL5, CXCL6, CXCL8, CXCL9, CXCR1, CXCR2, CXCR3, CXCR4, CXCR5, CXCR6, CYBB, CYLD, CYSLTR1, CYSLTR2, DAXX, DCD, DCK, DDX17, DEFA1, DEFA1B, DEFA3, DEFA4, DEFA5, DEFA6, DEFB1, DEFB103A, DEFB103B, DEFB104A, DEFB104B, DEFB105A, DEFB105B, DEFB106A, DEFB106B, DEFB107A, DEFB107B, DEFB108B, DEFB110, DEFB112, DEFB113, DEFB114, DEFB115, DEFB116, DEFB118, DEFB119, DEFB121, DEFB123, DEFB124, DEFB125, DEFB126, DEFB127, DEFB128, DEFB129, DEFB130A, DEFB130B, DEFB131A, DEFB131B, DEFB132, DEFB134, DEFB135, DEFB136, DEFB4A, DEFB4B, DES, DHX58, DKK1, DLL4, DMBT1, DUOX1, DUOX2, EBI3, ECD, ECPAS, EDN1, EDN2, EDN3, EDNRA, EDNRB, EED, EGF, EGFR, EIF2AK2, ELANE, ELAVL1, ELN, ENDOU, ENG, EPGN, EPO, EPOR, EPPIN, ERAP1, ERAP2, EREG, ESM1, ESR1, ESR2, ESRRA, ESRRB, ESRRG, F2R, F2RL1, FABP12, FABP2, FABP3, FABP4, FABP5, FABP6, FABP7, FABP9, FAM3B, FAM3C, FAM3D, FAS, FASLG, FCER1G, FCGR2B, FCGR3A, FCGR3B, FCGRT, FCN2, FGA, FGF1, FGF10, FGF11, FGF12, FGF13, FGF14, FGF16, FGF17, FGF18, FGF19, FGF2, FGF20, FGF21, FGF22, FGF23, FGF3, FGF4, FGF5, FGF6, FGF7, FGF8, FGF9, FGFR1, FGFR2, FGFR3, FGFR4, FGFRL1, FGR, FIGNL2, FLT1, FLT3, FLT3LG, FLT4, FOS, FPR1, FPR2, FSHB, FSHR, FURIN, FYN, GAL, GALP, GALR2, GALR3, GAST, GBP2, GCG, GCGR, GDF1, GDF10, GDF11, GDF15, GDF2, GDF3, GDF5, GDF6, GDF7, GDF9, GDNF, GFAP, GH1, GH2, GHR, GHRH, GHRHR, GHRL, GHSR, GIP, GIPR, GKN1, GLP1R, GLP2R, GMFB, GMFG, GNAI1, GNLY, GNRH1, GNRH2, GNRHR, GPER1, GPHA2, GPHB5, GPI, GPR17, GPR32, GPR33, GRAP2, GRB2, GREM1, GREM2, GRK2, GRN, GRP, GSK3B, GUCA2A, GZMB, HAMP, HBEGF, HCK, HCST, HDAC1, HDGF, HDGFL3, HFE, HGF, HJV, HLA-A, HLA-B, HLA-C, HLA-DMA, HLA-DMB, HLA-DOA, HLA-DOB, HLA-DPA1, HLA-DPB1, HLA-DQA1, HLA-DQA2, HLA-DQB1, HLA-DRA, HLA-DRB1, HLA-DRB3, HLA-DRB4, HLA-DRB5, HLA-E, HLA-F, HLA-G, HMGB1, HMOX1, HNF4A, HNF4G, HRAS, HRG, HSP90AA1, HSP90AB1, HSPA1A, HSPA1B, HSPA1L, HSPA2, HSPA4, HSPA5, HSPA6, HSPA8, HTN1, HTN3, HTR1A, HTR3A, HTR3B, HTR3C, HTR3D, HTR3E, IAPP, ICAM1, ICAM2, ICOS, IDO1, IFI30, IFIH1, IFITM1, IFNA1, IFNA10, IFNA13, IFNA14, IFNA16, IFNA17, IFNA2, IFNA21, IFNA4, IFNA5, IFNA6, IFNA7, IFNA8, IFNAR1, IFNAR2, IFNB1, IFNE, IFNG, IFNGR1, IFNGR2, IFNK, IFNL1, IFNL2, IFNL3, IFNLR1, IFNW1, IGF1, IGF1R, IGF2, IGF2R, IGH, IGK, IGL, IKBKB, IKBKE, IKBKG, IL10, IL10RA, IL10RB, IL11, IL11RA, IL12A, IL12B, IL12RB1, IL12RB2, IL13, IL13RA1, IL13RA2, IL15, IL15RA, IL16, IL17A, IL17B, IL17C, IL17D, IL17F, IL17RA, IL17RB, IL17RC, IL17RD, IL17RE, IL18, IL18R1, IL18RAP, IL19, IL1A, IL1B, IL1R1, IL1R2, IL1RAP, IL1RN, IL2, IL20, IL20RA, IL20RB, IL21, IL21R, IL22, IL22RA1, IL22RA2, IL23A, IL23R, IL24, IL25, IL26, IL27, IL27RA, IL2RA, IL2RB, IL2RG, IL3, IL31, IL31RA, IL32, IL33, IL33R, IL34, IL36A, IL36B, IL36G, IL36R, IL36RN, IL37, IL38, IL3RA, IL4, IL4R, IL5, IL5RA, IL6, IL6R, IL6ST, IL7, IL7R, IL9, IL9R, ILK, INHA, INHBA, INHBB, INHBC, INHBE, INPP5D, INS, INS-IGF2, INSL3, INSL4, INSL5, INSL6, INSR, IREB2, IRF1, IRF3, IRF5, IRF7, IRF9, ISG15, ISG20, ISG20L2, ITGAL, ITGAV, ITGB2, ITK, JAG1, JAG2, JAK1, JAK2, JUN, JUND, KCNH2, KDR, KIR2DL1, KIR2DL2, KIR2DL3, KIR2DL4, KIR2DL5A, KIR2DS1, KIR2DS3, KIR2DS4, KIR2DS5, KIR3DL1, KIR3DL2, KIR3DL3, KITLG, KL, KLKB1, KLRC1, KLRC2, KLRC3, KLRC4, KLRD1, KLRK1, KNG1, KRAS, LACRT, LALBA, LANCL1, LAT, LBP, LCK, LCN1, LCN10, LCN12, LCN15, LCN2, LCN6, LCN8, LCN9, LCNL1, LCP2, LEAP2, LECT2, LEFTY1, LEFTY2, LEP, LEPR, LGMN, LGR4, LGR5, LGR6, LHB, LHCGR, LIF, LIFR, LILRB3, LIMS1, LMBR1, LMBR1L, LOC102723407, LOC102724971, LPA, LRP1, LRSAM1, LTA, LTB, LTB4R, LTB4R2, LTBP1, LTBP2, LTBP3, LTBP4, LTBR, LTF, LYN, LYZ, MALT1, MANF, MAP2K1, MAP2K2, MAP3K14, MAP3K8, MAPK1, MAPK14, MAPK3, MAPK8, MAPT, MARCO, MASP1, MASP2, MAVS, MBL2, MC1R, MC2R, MC3R, MC4R, MCHR1, MCHR2, MDK, MET, MIA, MICA, MICB, MIF, MLN, MLNR, MMP12, MMP9, MPL, MPO, MR1, MSR1, MSTN, MTNR1A, MTNR1B, MUC4, MUC5AC, MX1, MX2, MYDGF, NAMPT, NCK1, NCK2, NCOR2, NCR1, NCR2, NCR3, NDP, NDRG1, NEDD4, NENF, NEO1, NFAT5, NFATC1, NFATC2, NFATC3, NFATC4, NFKB1, NFKBIA, NFKBIB, NFKBIE, NFKBIZ, NFYA, NFYB, NFYC, NGF, NGFR, NLRX1, NMB, NMBR, NOD1, NOD2, NODAL, NOS1, NOS2, NOX1, NOX3, NOX4, NOX5, NPFF, NPPA, NPPB, NPPC, NPR1, NPR3, NPY, NR0B1, NR0B2, NR1D1, NR1D2, NR1H2, NR1H3, NR1H4, NR1I2, NR1I3, NR2C1, NR2C2, NR2E1, NR2E3, NR2F1, NR2F2, NR2F6, NR3C1, NR3C2, NR4A1, NR4A2, NR4A3, NR5A1, NR5A2, NR6A1, NRAS, NRG1, NRG2, NRG3, NRG4, NRP1, NRP2, NRTN, NTF3, NTF4, NTS, NUDT6, OAS1, OASL, OBP2A, OBP2B, OGFR, OGN, OLR1, OPRD1, OPRK1, OPRL1, OPRM1, ORM1, ORM2, OSGIN1, OSM, OSMR, OSTN, OXT, OXTR, PAEP, PAK1, PAK2, PAK3, PAK4, PAK5, PAK6, PCSK1, PCSK2, PDCD1, PDF, PDGFA, PDGFB, PDGFC, PDGFD, PDGFRA, PDGFRB, PDGFRL, PDIA2, PDIA3, PDK1, PDYN, PENK, PF4, PF4V1, PGC, PGF, PGLYRP1, PGLYRP2, PGLYRP3, PGLYRP4, PGR, PGRMC2, PI15, PI3, PIK3CA, PIK3CB, PIK3CD, PIK3CG, PIK3R1, PIK3R2, PIK3R3, PIK3R5, PLA2G2A, PLAAT4, PLAU, PLAUR, PLCG1, PLCG2, PLSCR1, PLTP, PLXNA1, PLXNA2, PLXNA3, PLXNA4, PLXNB1, PLXNB2, PLXNB3, PLXNC1, PLXND1, PMCH, PML, PMP2, PNOC, POMC, PPARA, PPARD, PPARG, PPBP, PPIA, PPP3CA, PPP3CB, PPP3CC, PPP3R1, PPP3R2, PPP4C, PPY, PRDX1, PRDX2, PRF1, PRKCA, PRKCB, PRKCG, PRKCQ, PRL, PRLH, PRLHR, PRLR, PROC, PROCR, PROK1, PROK2, PRTN3, PSMB8, PSMC1, PSMC2, PSMC3, PSMC4, PSMC5, PSMC6, PSMD1, PSMD10, PSMD11, PSMD13, PSMD14, PSMD2, PSMD3, PSMD4, PSMD5, PSMD6, PSMD7, PSMD8, PSME1, PSME2, PSME3, PSPN, PTAFR, PTGDR, PTGDR2, PTGDS, PTGER1, PTGER2, PTGER3, PTGER4, PTGFR, PTGS2, PTH, PTH1R, PTH2, PTH2R, PTHLH, PTK2, PTK2B, PTN, PTPN11, PTPN6, PTPRC, PTX3, PYY, QRFP, R3HDML, RABEP1, RABEP2, RAC1, RAC2, RAC3, RAET1E, RAET1G, RAET1L, RAF1, RARA, RARB, RARG, RASGRP1, RASGRP3, RBP1, RBP2, RBP4, RBP5, RBP7, REG1A, REG3G, RELA, RELB, RETN, RETNLB, RFX5, RFXANK, RFXAP, RHOA, RIGI, RLN1, RLN2, RLN3, RNASE2, RNASE3, RNASE7, RNASEL, ROBO1, ROBO2, ROBO3, RORA, RORB, RORC, RSAD2, RXFP1, RXFP2, RXFP3, RXRA, RXRB, RXRG, S100A1, S100A10, S100A11, S100A12, S100A13, S100A14, S100A16, S100A2, S100A3, S100A5, S100A6, S100A7, S100A7A, S100A8, S100A9, S100B, S100G, S100P, S100Z, S1PR1, S1PR2, SAA1, SAA2, SBDS, SCG2, SCGB3A1, SCT, SCTR, SDC1, SDC2, SDC3, SDC4, SECTM1, SEM1, SEMA3A, SEMA3B, SEMA3C, SEMA3D, SEMA3E, SEMA3F, SEMA3G, SEMA4A, SEMA4B, SEMA4C, SEMA4D, SEMA4F, SEMA4G, SEMA5A, SEMA5B, SEMA6A, SEMA6B, SEMA6C, SEMA6D, SEMA7A, SEMG1, SEMG2, SEPTIN7, SERPINA3, SERPIND1, SFTPA1, SFTPA2, SFTPD, SH2D1A, SH2D1B, SH3BP2, SHC1, SHC2, SHC3, SHC4, SKIC2, SLC10A2, SLC11A1, SLC22A17, SLC29A3, SLC40A1, SLIT1, SLIT2, SLPI, SLURP1, SOCS1, SOCS3, SOD1, SORT1, SOS1, SOS2, SP1, SPAG11A, SPAG11B, SPINK5, SPP1, SRC, SST, SSTR1, SSTR2, SSTR5, STAB2, STAT1, STAT3, STC1, STC2, STING1, SYK, SYTL1, TAC1, TACR1, TAFA1, TAFA2, TAFA3, TAFA4, TAFA5, TANK, TAP1, TAP2, TAPBP, TAPBPL, TBK1, TCF7L2, TCHHL1, TEC, TEK, TFR2, TFRC, TG, TGFA, TGFB1, TGFB2, TGFB3, TGFBR1, TGFBR2, TGFBR3, THBS1, THPO, THRA, THRB, TIE1, TINAGL1, TK2, TKFC, TLR1, TLR2, TLR3, TLR4, TLR7, TLR8, TMPRSS6, TMSB10, TMSB15A, TMSB15B, TMSB4X, TMSB4Y, TNC, TNF, TNFAIP3, TNFRSF10A, TNFRSF10B, TNFRSF10C, TNFRSF10D, TNFRSF11A, TNFRSF11B, TNFRSF12A, TNFRSF13B, TNFRSF13C, TNFRSF14, TNFRSF17, TNFRSF18, TNFRSF19, TNFRSF1A, TNFRSF1B, TNFRSF21, TNFRSF25, TNFRSF4, TNFRSF6B, TNFRSF8, TNFRSF9, TNFSF10, TNFSF11, TNFSF12, TNFSF13, TNFSF13B, TNFSF14, TNFSF15, TNFSF18, TNFSF4, TNFSF8, TNFSF9, TOR2A, TPM2, TPT1, TRAF3, TRH, TRHR, TRIM22, TRIM27, TRIM5, TRPC4AP, TSHB, TSHR, TSLP, TUBB3, TXK, TXLNA, TYK2, TYMP, TYROBP, UBR1, UBXN1, UCN, UCN2, UCN3, ULBP1, ULBP2, ULBP3, UMODL1, UNC93B1, UTS2, UTS2B, VAV1, VAV2, VAV3, VCAM1, VDR, VEGFA, VEGFB, VEGFC, VEGFD, VGF, VIM, VIP, VIPR1, VIPR2, VTN, WFDC2, WFIKKN1, WNT5A, XCL1, XCL2, XCR1, ZAP70, ZC3HAV1, ZC3HAV1L, ZYX

Column: Data_Sheet_1.XLSX-immune-associated_hub_genes-immune-associated_hub_genes
Caption: involving in DEGs, immune-relevant genes, and immune-associated hub genes can be inquired in the **Supplementary Material**  Click here for additional data file
Genes (24): ADM, ALB, CCL2, CCL3, CCN1, CCN2, FOS, GDF11, GDF15, GRAP2, GSK3B, IL1A, IL5RA, JUN, LIF, NR3C2, NR4A1, NR4A2, NR4A3, PPIA, SOCS3, TNFRSF10D, TNFRSF12A, VIPR1
